Paper: PMC12054853 (part 2 of 2)
Gene lists read by software from the paper's tables and supplementary files (Rummagene). Names were converted to human gene symbols, whatever the organism studied; row order is not kept.

Column: pone.0322307.s003.xlsx-Sheet1-Unnamed_5
Genes (24): PDGFRB ACVRL1 KCNK5 CD83 SAMD9 C3 CRYBG1 FZD2 NIBAN1 COL17A1 IL15RA ACHE CEBPB ECM2 TOP2A ACVR1 CD74 LGALS3BP PPP1R15A BTG2 CD40 SERPINA1 MYO1E PTGER4

Column: pone.0322307.s003.xlsx-Sheet1-Unnamed_6
Genes (29): AARS1 NEDD9 ADGRG1 ITGAM CD40 KCNK5 EGR3 JUN IFITM1 CAPG CXCL8 PLSCR1 IGFBP5 OXTR IFI35 CD274 C1R BMP2 KIF11 PLAUR RTN4RL1 PPP1R15A ST14 CDKN1A APOBEC3F SLC22A5 IL15RA SPON1 MMP1

Column: pone.0322307.s003.xlsx-Sheet1-Unnamed_7
Genes (33): SLC20A1 FLT4 CDCP1 CD40 PROS1 TNFAIP8 IGFBP4 SLC22A5 SAMD9L SLC1A5 DOCK9 IRS1 ST14 GAS1 TTK CXCR4 STAT1 PLAUR TMEM140 MKI67 BTG1 ITGAM DPYSL2 EGR3 JUN MAST4 MRE11 SERPINE1 BTG2 IFITM1 ITGB5 NOS2 CDKN1A

Column: pone.0322307.s003.xlsx-Sheet1-Unnamed_8
Genes (41): MMP2 EGLN3 CDKN1A IGF1R WSB1 ITGB4 CEBPB SHMT2 BRCA1 USP18 BTG1 IL15 MCM7 JUNB PTCH1 KLK1 FOS HDAC1 WWC1 SERPINA1 CD40 IRF1 BRCA2 CXCR4 SAMD9L CSRNP2 EGR3 KIF11 FBXO6 LPAR1 IGFBP4 DYRK3 BHLHE40 CSF3 UBE2L6 SDC4 FN1 TNFAIP3 TNFAIP6 SLC20A1 TNFRSF12A

Column: pone.0322307.s003.xlsx-Sheet1-Unnamed_9
Genes (42): CD37 ITGA2 SERPING1 BHLHE40 CBLB GPX3 TNFAIP3 ATF3 STAT2 OASL NEDD9 TNFAIP2 DSCC1 ATP2B4 HEY2 STAT1 AMIGO2 SDC4 BRCA2 FOS CD83 PIK3R3 IFI35 IL15 SLC1A1 CAPG APOBEC3G SECTM1 SLC1A4 TNC STEAP3 EBI3 THBS1 NOTCH1 TNFSF10 CDKN1A SMURF1 NAV2 CXCL8 IL33R SMC2 GATA3

Column: pone.0322307.s003.xlsx-Sheet1-Unnamed_10
Genes (35): HELZ2 CXCL3 BTG1 CROT CSE1L IGFBP4 GATA3 NEDD9 F12 NRCAM PRSS23 KLF4 SERPINE1 TNFAIP6 FLT3LG EBI3 PIK3R3 CD82 HLA-A TNFAIP3 EFNA5 C1R BCL10 ANGPTL4 ID2 LAMC2 CXCL16 RHOBTB3 PKD2 KIF15 IFIT3 WNK4 SOCS1 CXCR4 ENO2

Column: pone.0322307.s003.xlsx-Sheet1-Unnamed_11
Genes (38): PLAUR TNC BRCA1 KIF15 LGMN IFIH1 UBE2L6 PTGS2 ETS1 SCG2 TNFAIP3 PIK3R3 DGKA TNFRSF1B IFIT2 TRAF1 NFIL3 CXCR4 SLC1A4 PRSS23 IL2RG CFI IFI35 PCNA THBS1 TNFAIP6 AREG DAPP1 SERPINE1 LIPA LAMC2 HMOX1 ISG20 IL15 NOG BUB1B LMNB1 F3

Column: pone.0322307.s003.xlsx-Sheet1-Unnamed_12
Genes (36): AKAP12 CELSR2 RASGRP1 MXD1 KCNN4 SLC1A4 GLIPR2 FOS FN1 IL2RG ID1 SLC7A1 ENO2 BRCA1 NEXN FAS CXCR4 RHCG COL12A1 LGMN ETS2 LMNB1 IFI35 HTRA1 IRF1 PRSS23 CD82 CTSS TNFAIP2 ICAM1 LAMP3 AREG CHAF1A NUPR1 OASL SERPINE1

Column: pone.0322307.s003.xlsx-Sheet1-Unnamed_13
Genes (35): PARD6G EBI3 IFIT1 IL18BP TNFRSF1B LTBP2 KLF4 CELSR2 RELA NFKB1 DHX58 AREG PIK3R5 EPHB4 TMEM97 ZFP36 FN1 RNF19B CTSS TNFAIP3 BEST1 PLAUR IFIH1 MKI67 ITGB4 XPO1 PML SCN9A CASP4 ETS1 SELENBP1 IFIT2 AURKA WARS1 KLK10

Column: pone.0322307.s003.xlsx-Sheet1-Unnamed_14
Genes (35): TNFSF10 TXNIP RNF19B EXO1 TNFAIP3 CCRL2 LGMN SMAD6 SLC1A5 IRF7 IRF9 ISG20 HDAC9 IFIT3 KLF4 OASL FOS SPP1 ERBB3 LDHA GBP4 BRCA2 PIK3R5 TRIM29 PLAUR CXCL10 IGF1R RASGRP1 CRIP2 IFIH1 LOXL2 ELF1 LAMP3 TNFRSF11B FGD6

Column: pone.0322307.s003.xlsx-Sheet1-Unnamed_15
Genes (32): RGS4 GNG2 IFIT2 DHX58 IMPA2 CXCL3 PBK ZFP36 HMOX1 BMPR1A LAMC2 LMNB1 EPSTI1 CXCL11 CCRL2 F3 TSKU TGM2 EIF2AK2 NEK2 FAS AURKA ETS1 RUNX1 SLC3A2 TNFAIP3 BHLHE40 IFIH1 TXNIP CTSS LRRC8C CASP4

Column: pone.0322307.s003.xlsx-Sheet1-Unnamed_16
Genes (32): JUNB RGS4 EPSTI1 GJA1 SLC7A2 KNTC1 C3AR1 GJB3 AREG TRIM21 NOD2 PEA15 CSRP1 OASL PMAIP1 TM7SF3 ICAM1 HAX1 IL12A ADRA1B MDK FAS DENND5A ISG20 CTSS NFIL3 LDHA XPO1 DHX58 C3 AKAP12 NEK2

Column: pone.0322307.s003.xlsx-Sheet1-Unnamed_17
Genes (30): C3AR1 SLC2A6 TGFBR3 NFIL3 TNFRSF1B OLR1 GBP4 ING3 IL15RA BCAN AKAP1 TRIM21 THBS1 PHLDA1 SOCS1 CASP4 NUPR1 PLSCR1 PMAIP1 MYBL2 CCN5 JAK2 PKD1 MMP15 HMOX1 PCNT TLR6 IFIH1 PHKG1 EFEMP2

Column: pone.0322307.s003.xlsx-Sheet1-Unnamed_18
Genes (33): ZFP36 ETS2 JAK2 GJA1 IL7 OLR1 ANXA9 MXD1 MYBL2 TGM2 BASP1 IL12A HMOX1 B2M SPP1 PGK1 MYH10 CTSK CLCA2 HAS1 FAS EPSTI1 LBR EGR1 GBP4 CX3CL1 DHX58 IRF1 BATF2 IGF1R BDKRB1 ICAM1 FGFR3

Column: pone.0322307.s003.xlsx-Sheet1-Unnamed_19
Genes (28): TMPO DLGAP5 TSPAN1 CDH4 ICAM1 MAFF TGM2 IL15RA DLG1 CD74 PLK4 NOCT B2M PHGDH TPD52 IGFBP6 IRF1 BST2 NBN JUN CD38 DPYSL4 FYN HMOX1 CASP4 ATF3 UGCG HERC6

Column: pone.0322307.s003.xlsx-Sheet1-Unnamed_20
Genes (30): MAP2K3 ATF3 CD74 IGFBP6 TNFRSF12A MXI1 CD38 UPP1 SH2B3 IFIH1 IRAK2 KIF23 RSAD2 IRF7 LBR CA12 EGR2 GABARAPL1 COL3A1 CCL20 TLR3 DST PECAM1 CDH3 EPS8L2 BATF2 PTGIR NOCT GJA1 TNFSF10

Column: pone.0322307.s003.xlsx-Sheet1-Unnamed_21
Genes (28): ZFP36 CCN5 LAMP3 TRIM21 BNIP3L DLGAP5 KNL1 HMOX1 OLR1 XBP1 MDK ACTN2 PLK1 SPHK1 GFPT2 EGR3 NIBAN1 BHLHE40 GINS2 EFEMP1 SYNGR1 UPP1 ISG15 RPS9 RSAD2 EPSTI1 DST SERPING1

Column: pone.0322307.s003.xlsx-Sheet1-Unnamed_22
Genes (27): TMPO SP110 CCRL2 GALNT1 XBP1 IGFBP4 TDRD7 RAC2 ITGA2 DBP HMOX1 FYN RHOG LAP3 KIF23 PGK1 IRF1 CDC25B TSPYL2 FAS JAK2 JUN PRKCD TBC1D30 BATF3 RIGI IL15RA

Column: pone.0322307.s003.xlsx-Sheet1-Unnamed_23
Genes (27): ANXA10 CCN5 TNFSF10 GADD45B ANGPTL4 EGR3 IL15 PDK3 JAG2 A2M PLAUR SIRPA ST14 G6PD TRIM21 BATF2 FN1 F2R RFC3 MMP1 TNFRSF1B WARS1 JAK2 ID1 TUBA4A SLC16A6 CCNA2

Column: pone.0322307.s003.xlsx-Sheet1-Unnamed_24
Genes (28): RHOG HMOX1 RBL1 SNAI2 B2M EGR3 F3 OLR1 RSAD2 TNFRSF9 RRM2 PLK3 CFB ISG20 GADD45B LGMN IRF7 ATF3 INHBA FOS IRF9 ETV1 SPEG NDC80 SLC39A6 MMP2 PARP9 DCK

Column: pone.0322307.s003.xlsx-Sheet1-Unnamed_25
Genes (26): ITGA2 RIGI PDCD1LG2 TRAF1 TGM2 PTCH1 CD44 ANLN EREG DENND5A ESPL1 FYN CXCL10 OPN3 TNFRSF12A MXD1 MYH10 CIT PMAIP1 PLSCR1 PLA2G4A HERC6 JUN IGFBP5 WARS1 RAPGEF3

Column: pone.0322307.s003.xlsx-Sheet1-Unnamed_26
Genes (25): CDON ELF1 GEM ANXA9 CENPE CA12 CDC25B LGMN GAMT EREG GADD45A IGFBP4 GOT1 IL1A MCM3 KLF4 IL15RA PHLDA1 TLR3 PLA2G4A PRAF2 ST14 INHBA SIRT6 CXCL11

Column: pone.0322307.s003.xlsx-Sheet1-Unnamed_27
Genes (23): RNF144B MMS22L BMPR1A IL7 TNNC1 CLIP2 BIRC5 TGM2 KLF2 LY6E IGFBP1 TRAF1 IFNB1 DUSP4 OAS1 TGFBR3 IFI27 APOA4 LAMB3 FLT3LG GADD45A BATF2 IFRD1

Column: pone.0322307.s003.xlsx-Sheet1-Unnamed_28
Genes (21): IL7 SPHK1 SFRP1 ACTN2 CA12 PLK1 TRAF1 FOSL1 IRF1 RSAD2 MMP2 CP KIF2C MSH2 TPD52 MTHFD2 MAP2K3 NPY1R CENPF ELF4 TNFRSF1B

Column: pone.0322307.s003.xlsx-Sheet1-Unnamed_29
Genes (18): MCM2 XBP1 SP110 RPA1 ATP2B4 TNFRSF1B IRF1 ITGA2 NR4A2 KLF4 DLG1 F3 ESPL1 F2R BNIP3L KDM6B LOX IRF7

Column: pone.0322307.s003.xlsx-Sheet1-Unnamed_30
Genes (22): EHD1 GAS1 IL15 CDC25B OSGIN1 EMP2 IL15RA NR4A3 EGR3 MTHFD2 PELI1 CXCL10 ASNS ESPL1 CUL5 CMPK2 HCLS1 JUN IRF7 ITGA5 EREG MMP2

Column: pone.0322307.s003.xlsx-Sheet1-Unnamed_31
Genes (21): HSPE1 CYP4F11 IRF7 TRAF1 SRSF1 RIGI HBEGF CXCL10 PRC1 TRIM14 ITGA5 EREG EDN2 IRF9 DEPDC1 ELP1 OPN3 MMP15 TNIP1 BMP2 FAS

Column: pone.0322307.s003.xlsx-Sheet1-Unnamed_32
Genes (20): IGFBP4 VAMP5 TXNIP P2RX4 CPAP TTK TUBA4A ABCE1 SPHK1 HLA-A TIMELESS TGFB3 PTGER4 ISG20 DLG1 KLF4 BMP2 IRF1 SCG2 AEN

Column: pone.0322307.s003.xlsx-Sheet1-Unnamed_33
Genes (19): KIF4A PLSCR1 AMPD3 KLF4 MAFF ZYX HMMR NCOA7 BHLHE40 EBI3 TGFBR3 TRAF1 MAFB KRT8 CD44 WARS1 KLK10 MCM3 CFB

Column: pone.0322307.s003.xlsx-Sheet1-Unnamed_34
Genes (20): PTAFR LAP3 IRF9 MCM4 CYLD IL1A FOSB PECAM1 OAS2 F3 TSPAN13 ARHGEF3 NPY1R EFNA5 MXD1 DHFR CP IRF7 PRLR LRRC15

Column: pone.0322307.s003.xlsx-Sheet1-Unnamed_35
Genes (19): CD46 IL1A SERPINB8 CD44 F3 MXD1 NAV2 IRF9 ID2 ALDH3A2 MTHFD2 CENPA CDK1 LPAR1 IRF1 CD274 LAMA2 BIRC5 BMP2

Column: pone.0322307.s003.xlsx-Sheet1-Unnamed_36
Genes (17): LY6E BMP2 MARCHF1 OAS3 SLC29A2 BIRC5 KLF4 SLC7A1 LUC7L3 GEM CFB SCD ATF3 ISG20 PECAM1 KRT17 PCOLCE2

Column: pone.0322307.s003.xlsx-Sheet1-Unnamed_37
Genes (14): KLK10 RASGRP1 TSPAN13 HTRA1 UBA7 AURKA CCSER2 PTGS2 DDIT3 EFNA1 LGMN IL1A IRF7 KIF2C

Column: pone.0322307.s003.xlsx-Sheet1-Unnamed_38
Genes (17): CDC45 CTH IRF1 EFNA3 ARHGEF2 RELA MCM2 SAMD9 CAPG F2RL1 ID2 TRIM14 DGKH TUBB2A DDIT4 USP18 TTC39A

Column: pone.0322307.s003.xlsx-Sheet1-Unnamed_39
Genes (15): HOXB9 ADAM8 PCNA GMPR TNFRSF11B HELZ2 TUBB2B E2F1 NINJ1 NMU SERPING1 DDIT4 CTH SLC7A2 IL23A

Column: pone.0322307.s003.xlsx-Sheet1-Unnamed_40
Genes (14): FAS SYT12 KIF20A PIK3R5 CDCA3 IRF1 SOCS1 RAD54L LOX SPP1 TXNIP HMBS LCP1 DDX60

Column: pone.0322307.s003.xlsx-Sheet1-Unnamed_41
Genes (15): MCM4 HRH1 PRKDC SLC29A1 USP18 IL7R CMPK2 NINJ1 E2F2 TRIB3 DDIT3 SPOCK1 GBP4 ATF3 SLC27A2

Column: pone.0322307.s003.xlsx-Sheet1-Unnamed_42
Genes (13): HELZ2 S100A4 IL32 IRAK2 POLR3G CD44 LAP3 CD74 PLK4 SGK1 TRIB2 DDIT4 SHMT1

Column: pone.0322307.s003.xlsx-Sheet1-Unnamed_43
Genes (15): BIRC3 SLC31A2 TRIB3 SLC27A2 GINS2 TJP3 ISG15 NUPR1 SRSF1 CFB IRF9 ATF3 GBP4 MAFF JUN

Column: pone.0322307.s003.xlsx-Sheet1-Unnamed_44
Genes (12): CDCA8 HSPA8 MXD1 NUPR1 ACKR3 CD44 CCL20 HBEGF CD74 LY6E GADD45B TDRD7

Column: pone.0322307.s003.xlsx-Sheet1-Unnamed_45
Genes (13): TJP3 ALDOC BIRC2 POLQ STAT2 ATF3 NFKB1 SDCCAG8 C1R TNFRSF9 LGMN GADD45A HMMR

Column: pone.0322307.s003.xlsx-Sheet1-Unnamed_46
Genes (11): INHBA S100A4 MVP AURKA PML BIRC3 NFKBIB FN1 MX1 UBE2C HBEGF

Column: pone.0322307.s003.xlsx-Sheet1-Unnamed_47
Genes (10): NFKB1 MCM2 BIRC3 RAD51AP1 NLRC5 WARS1 PLK1 EIF2AK2 INHBA ATF3

Column: pone.0322307.s003.xlsx-Sheet1-Unnamed_48
Genes (8): PTGER4 ISG15 NFKBIA DDX60 ISG20 MFAP5 HMGA1 POLD1

Column: pone.0322307.s003.xlsx-Sheet1-Unnamed_49
Genes (8): TDRD7 COL3A1 PPP1R15A CXCL10 NFKBIA EXOSC8 SAMHD1 CDC7

Column: pone.0322307.s003.xlsx-Sheet1-Unnamed_50
Genes (8): FOXN3 PARP14 BCL2A1 FAP CXCL10 USP18 RBBP7 CXCL11

Column: pone.0322307.s003.xlsx-Sheet1-Unnamed_51
Genes (8): E2F8 PTGS2 CXCL11 ID2 P2RX4 HELZ2 PARP12 NDC80

Column: pone.0322307.s003.xlsx-Sheet1-Unnamed_52
Genes (8): COL7A1 RNF213 PLK4 IL7R PML ZNFX1 TANK WARS1

Column: pone.0322307.s003.xlsx-Sheet1-Unnamed_53
Genes (8): GINS1 CENPE SNAI2 MXD1 BST2 RELA IL7 APOL6

Column: pone.0322307.s003.xlsx-Sheet1-Unnamed_54
Genes (6): CENPF RELB FAS RRM2 GBP4 ISG20

Column: pone.0322307.s003.xlsx-Sheet1-Unnamed_55
Genes (5): PRC1 SPAG5 NFIL3 CD74 PTX3

Column: pone.0322307.s004.xlsx-Sheet1-Unnamed_1
Genes (30): HDAC1 CALML4 RNF213 RIGI CDK1 IFIH1 ITGAM APOL6 IRF1 JAK2 FOS IRF7 MX1 NFKBIA THBS1 FOSL1 STAT1 JUN HSPA8 XAF1 EGR1 BRCA1 IFI35 ANLN FYN SERPINE1 NFKB1 CD44 IL15 CD40

Column: pone.0322307.s004.xlsx-Sheet1-Unnamed_3
Genes (30): CCNA2 CD40 IFIT1 IRF1 PLK1 BUB1B RAD51 TOP2A CCNB1 UBE2L6 OAS2 STAT2 NFKB1 OAS1 IFIH1 XAF1 AURKA JUN STAT1 IFIT3 BRCA1 RIGI OASL MX1 IRF7 ITGAM PARP9 IFI35 EGR1 CDK1

Column: pone.0322307.s004.xlsx-Sheet1-Unnamed_5
Genes (30): PARP9 CDK1 IFIT1 RAD51 IRF7 OAS1 EXO1 RSAD2 RIGI JUN GBP1 STAT1 IFIT3 TOP2A BUB1B BRCA1 OAS2 STAT2 IRF1 CCNB1 KIF11 IFI35 CCNA2 ISG15 DHX58 XAF1 IFIT2 IFIH1 MX1 PLK1

Column: pone.0322307.s004.xlsx-Sheet1-Unnamed_7
Genes (31): RSAD2 RIGI OAS1 KIF4A USP18 NUF2 MCC TOP2A CENPF MX1 BIRC5 XAF1 GBP1 IFIH1 CDK1 OAS2 DHX58 IFIT1 IFIT2 EXO1 OAS3 PBK KIF2C IFIT3 CCNA2 IRF9 ISG15 OASL IRF7 PARP9 HERC6

Column: pone.0322307.s004.xlsx-Sheet1-Unnamed_9
Genes (30): XAF1 IRF1 BUB1B RIGI STAT1 CCNB1 EXO1 DHX58 CDK1 JUN TOP2A GBP1 IRF7 IFIT3 OAS1 RAD51 OAS2 MX1 STAT2 BRCA1 AURKA PLK1 CCNA2 PARP9 IFIT1 ISG15 IFI35 IFIT2 OASL IFIH1
